Source: Rummagene, which extracts columns of genes from supplementary tables. Genes are given as human symbols even where the study used another organism, and not in the table's order.

Genes (46): ALK, ANXA6, AP2S1, ARL5A, BPTF, BRD3, CBX1, CCL5, CD4, DAPP1, DDX5, EGR1, ETV6, FAS, FCHO2, FSCN1, GALM, GGA1, GMFG, HGF, ICAM1, IL12B, IL18, INHBA, IRS2, ITSN1, LAG3, LDLR, MAST4, MKNK1, MRC1, NRP1, NUDT3, PRDX1, PSIP1, RAC2, RARA, RIGI, RXRA, SAR1A, SAR1B, SKAP2, SOCS2, SOCS3, TRADD, VRK2
Column: Table_1.DOCX-0-Up-regulated_genes
Caption: targets with docking score > 6.0 (pKd/pKi) were selected for GO and KEGG analyses (**Supplementary Table S1**)  Click here for additional data file

Genes (45): APBA1, ATP7A, BCAT1, BOC, C1R, CASP3, CASP7, CBL, CUTA, DEF6, DHX58, DNMT1, DUT, FABP4, FNTB, GATM, GPX3, IFIH1, ISG20, LRP1, LY96, NAGK, NAMPT, NCF2, NUDT5, OAS1, OLR1, PAM, PDE7A, PDXK, PPM1K, PTGR3, RAB30, RCOR1, RGS10, RHOB, RHOQ, RRAGD, RUFY3, SCP2, STAP1, SYK, TIMP2, UBE2S, VDR
Column: Table_1.DOCX-0-Up-regulated_genes_3
Caption: targets with docking score > 6.0 (pKd/pKi) were selected for GO and KEGG analyses (**Supplementary Table S1**)  Click here for additional data file

Genes (44): ABL1, ADK, AIFM1, BDH2, BLVRB, CAT, CD38, CSF1R, CUL1, CYLD, DYRK2, EVL, FABP5, GBP1, GCH1, GLYR1, GNAQ, HMOX1, HNMT, HSDL2, JAK2, JAK3, KYNU, LY86, MCL1, MERTK, MTDH, MTF1, MYH11, MYO5A, NPC1, PDE4B, PDK3, PDK4, PTPRJ, RBBP9, SGK1, SMC2, SOCS6, SRPK2, TAP1, TGM2, TPP2, TRAF1
Column: Table_1.DOCX-0-Up-regulated_genes_6
Caption: targets with docking score > 6.0 (pKd/pKi) were selected for GO and KEGG analyses (**Supplementary Table S1**)  Click here for additional data file

Paper: PMC6450463
